Source: Rummagene, which extracts columns of genes from supplementary tables. Genes are given as human symbols even where the study used another organism, and not in the table's order.

Genes (444): RERG, KRT82, VSIR, MAL, SLC20A2, TRIM72, SRGAP1, FOXN1, RSPO3, KCNN4, KRT1, HS3ST6, HEPHL1, C17orf114, ELL3, SERPINB10, GJA3, IKZF1, ADRA2B, FMO2, CNTN1, CSDC2, MYH11, MLF1, ZBTB16, NRIP2, ETV1, ALDOB, CRACDL, MTFP1, DTNA, IL34, ELF5, RCAN2, CPXM2, IRX1, PLSCR4, SLC6A2, SLC4A7, PTGS1, ANXA8, NBL1, DNAJC6, KCNJ13, MBLAC2, KCNMA1, PLEKHG1, COQ8A, CDC42EP3, ART4, SERPINB11, TREX1, STIL, NAALAD2, PTPRD, KRTAP11-1, TMEM200B, STOX1, TMEM89, SCIN, KRT39, PLEKHG4B, AUTS2, LRRC15, SLC29A1, DUSP2, MYH13, IL20RA, DLG2, CIART, REEP1, SLC1A6, C11orf52, FAM161B, NTNG1, AHDC1, FLNC, PLLP, GPRC5B, CST7, SEMA4B, BOC, EHD3, MEIOB, SLCO3A1, RASSF2, AOC3, KCNS3, KCNJ15, PDZRN4, SERPINA12, EFHD1, RTKN2, ADAM15, PGM2, AADAC, KLHDC8A, DNMT3B, LZTS3, COPZ2, LYPD1, LAMB3, SHFL, PRUNE2, CAMK1, ZNF853, NRP2, MT4, GRK3, SLC16A11, IFNLR1, EFHD2, TRABD2B, CLDN17, GCNT1, SLC39A8, CALCA, ANKRD6, CYP27A1, DNAJA4, KRT33A, SATB1, FABP3, EML6, SAMD8, IL31RA, KRT2, NRCAM, TECTB, CAPN8, AKR1B10, NDRG4, PHF1, SH3BP2, GJC1, MATN2, HHIP, ASB2, JHY, COL17A1, PLXNA4, HPSE, GDPD2, CALHM5, TOX3, CRY2, TMCC2, FMN1, DSC2, F3, GFRA1, PPP2R3A, CTNNAL1, PAM, HS3ST2, SLC27A6, PLA2G2E, RNF180, RUNX2, LPAR6, MITF, ART3, ME1, SERPINB7, UPP1, HSPB6, ADAM11, PYGM, EYA2, MAP1A, CTH, DPEP1, KRT34, COBL, TAFA2, DOCK3, C12orf56, TGFA, TNS1, EXTL1, FUT8, LTBP2, LCE1C, GFRA3, SLC8A3, DNASE1L2, HMGN3, L3HYPDH, ANKRD33B, FAM20A, SERPINE2, SLC25A29, PRDM11, PARM1, OSGIN1, PXDNL, EDNRA, CYP2S1, DRD2, LMOD1, CDON, SLC31A1, CHST4, TEF, PRR5L, CSPG4, WNT5B, GRAMD2A, ARMC12, GJA1, AQP2, MAP3K5, EPHB1, ALOX5, PROM1, CYP26A1, RGR, TAGLN3, GPR39, CBX4, ZMAT3, SLC7A11, CYSLTR1, DCBLD1, ACTBL2, ZDHHC8, KRT85, LEF1, RSPO2, LRRC14B, LCE1B, DKK3, CDHR4, RAB39B, CCNG2, PRR9, SLC22A3, NPR3, TMPRSS11E, SLC40A1, PDGFB, OTOP2, SH2D5, KLHL29, FHOD3, ADRA1A, L1CAM, MAP9, GAS7, KRT72, DCT, SLC2A4, SMTNL1, UST, BMP2K, NTS, TMOD1, SOX9, KCNMB1, CGN, SLC38A3, TNFRSF17, SYTL2, SLC36A2, P2RY8, ADGRE5, KLK4, NLRC5, UBD, COL12A1, XYLT1, SCMH1, PHYHIP, LAP3, CNTN2, RUFY4, SDK2, PDGFC, PLCXD3, FLVCR2, PPP1R14A, CAV3, NUF2, ALOX12, TAP1, PYCARD, RIC3, SV2A, CEBPB, MSX2, ARL2BP, PIK3R6, AMDHD1, RNF225, DUOXA1, KRT5, AMOT, ACSM3, OTULINL, LARGE2, COL4A4, DAGLA, ADAM18, VIPR1, SLC9A2, GBA3, STC2, DTHD1, KITLG, PITPNM3, SLC6A17, ZNF219, PINX1, THNSL2, SGCA, CKM, BTD, SLC68A1, CBX7, TGM6, KCNK2, GABRE, BBOX1, CILP, ERCC6L, KLHL23, PADI3, CYP4B1, SPINK6, ACOX2, ATXN1, TRPV3, RASSF9, ZNF41, GRIA1, PRKD1, LRRK2, KPLCE, MTRF1, DACH1, LPAR5, LITAF, CYRIA, WNT5A, PGM5, NEU3, PDLIM3, ANKH, S100A3, SEMA3C, HEPH, POSTN, COX7A1, CRNN, PIP5KL1, DES, STXBP6, DLX1, MCAM, GOLGA7B, CRYM, CCDC3, BCAS4, SFXN3, SELENBP1, SPTBN4, DENND5B, KIT, SLCO5A1, ACTN2, ARHGAP18, CAND2, NTF4, AWAT2, MYB, PHF19, MYORG, WAC, CTPS1, PAG1, GLP1R, COL4A6, KRT15, LGI4, LOXL3, KRT26, CEP55, LMO1, ARHGAP4, CDH6, DGKG, GREM1, GPRC5D, KLK8, HLF, IL22RA1, ATP7A, LRIG1, DPEP2, GALM, CDH10, NFKB1, ETV7, LAMA3, ACTG2, ZFP36L2, TMEM44, IL13RA2, PIWIL1, CARMIL1, IRAG1, CYP27C1, SEMA3D, CBR3, AMZ1, KRT78, TCF7, CALHM4, SLC30A1, KRTAP3-1, SRCIN1, ITGB4, ZNF618, SYT17, DLX4, ENOX1, KCNH2, CACNA2D3, PAQR8, MANEAL, SLC7A3, EMX2, CHP2, ITGB8, KLF9, TMEM117, KSR1, ARMH4, IL20RB, ATG16L2, AKAP12, ST8SIA1, TSPOAP1, SLC6A9
Column: 12864_2024_10370_MOESM1_ESM.xlsx-Sheet1-Unnamed_7

Genes (14): CCND1, WIF1, LEF1, KRT82, SFRP2, EGF, BCL2, KRT85, KRT17, FUT8, SOX9, WNT5B, GAPDH, KRT72
Column: 12864_2024_10370_MOESM2_ESM.xlsx-Sheet1-Table_S2_Sequences_of_primers_used_for_RT-qPCR

Genes (11): FIGLA, ZNF587, ZNF141, HIC2, ZNF692, HIC1, ZNF527, ZIC3, ZNF816, ZNF429, ZNF382
Column: 12864_2024_10370_MOESM6_ESM.xlsx-Sheet1-Unnamed_1

Genes (11): TBX1, MTF1, ZNF18, TCF4, PAX6, SNAI2, ZNF19, ZNF790, TBXT, SNAI1, ZBTB14
Column: 12864_2024_10370_MOESM6_ESM.xlsx-Sheet1-Unnamed_2

Genes (14): ZNF534, RBAK, ZNF320, ZNF594, PRDM4, ZNF75D, ZNF611, ZNF566, ZNF436, ZNF682, TBXT, ZNF875, ZSCAN30, ELK4
Column: 12864_2024_10370_MOESM6_ESM.xlsx-Sheet1-Unnamed_3

Genes (20): ZNF774, PATZ1, ZNF281, ZNF484, ZNF189, MAZ, VEZF1, ZNF16, ZNF267, ZNF311, OSR1, ZNF880, KLF5, ZNF322, OSR2, ZNF586, ZNF263, ZNF341, ZNF527, ZNF467
Column: 12864_2024_10370_MOESM6_ESM.xlsx-Sheet1-Unnamed_5

Genes (7): ZNF133, NKX2-5, HIF1A, MXI1, ARNT, ZNF324B, EPAS1
Column: 12864_2024_10370_MOESM6_ESM.xlsx-Sheet1-Unnamed_7

Genes (10): ZBTB37, ZNF197, NR1I2, ZNF18, NR3C1, RXRA, KLF3, ZNF143, PAX6, MTF1
Column: 12864_2024_10370_MOESM6_ESM.xlsx-Sheet1-Unnamed_8

Paper: PMC11088042
